Paper: PMC6214278
Source: Rummagene, which extracts columns of genes from supplementary tables. Genes are given as human symbols even where the study used another organism, and not in the table's order.

Column: 41109_2017_Article_47.nxml--Unnamed_1
Caption: In Table **3**  OSim values (SIR epidemic) in terms of degree centrality and k-core for two maxRD versions: (i) the number of initial seeds is equal to 1% and (ii) the number of initial seeds is equal to 1SeedsD1D2D3D4D5D6D7D8
Genes (5): MAB21L3 DIO3 ACKR2 UBA7 DIO2
